Paper: PMC4227553
Gene lists read by software from the paper's tables and supplementary files (Rummagene). Names were converted to human gene symbols, whatever the organism studied; row order is not kept.

Column: anie0053-8939.nxml--Unnamed_0
Caption: We now develop a more detailed interpretation of the changes in the liquid-state **1**  Values of Δδiclassic measured from the liquid-state component of the CLASSIC 13C NMR data for crystallization of m-ABA from DMSO and values of Δδisolvent determined from liquid-state 13C NMR dataC3C5C1C7C2C4C6r2[b]
Genes (6): C2, C3, C4A, C5, C6, C7
